Paper: PMC6245578
Gene lists read by software from the paper's tables and supplementary files (Rummagene). Names were converted to human gene symbols, whatever the organism studied; row order is not kept.

Column: emss-78679.nxml--Unnamed_1
Caption: endogenous porcine (S. scrofa) Pol II, which is virtually identical to human Pol II (**Extended Data Table 1**)  Components of PEC.a. List of all protein and nucleic acid components of PEC. For details about complex assembly and composition, refer to the main text and Methods. aa: amino acids, nt: nucleotides, kDa: kilodalton †Construct possesses 3 or 4 residual amino acids from the TEV or 3C protease cleavage site, respectively, that are not reported in this table. ‡Bears 5’ 56 FAM label and the mass of label is reported in the molecular weight.b. Amino acid substitutions between human and S. scrofa Pol IISubunitRPB1RPB2RPB3RPB4RPB5RPB6RPB7RPB8RPB9RPB10RPB11RPB12NELF-ANELF-BNELF-D†NELF-ESPT4†SPT5TemplateNon-templateRNA‡18 polypeptides, 3 nucleic acids
Genes (18): NELFA, NELFB, NELFCD, NELFE, POLR2A, POLR2B, POLR2C, POLR2D, POLR2E, POLR2F, POLR2G, POLR2H, POLR2I, POLR2J, POLR2K, POLR2L, SUPT4H1, SUPT5H
